Paper: PMC12230629
Gene lists read by software from the paper's tables and supplementary files (Rummagene). Names were converted to human gene symbols, whatever the organism studied; row order is not kept.

Column: BRB3-15-e70664.nxml-TABLE_1-Gene; BRB3-15-e70664-s002.xlsx-Supplementary_Table_3-Supplementary_Table_3_Results_of_single-cell_eQTL_MR_analysis_for_causal_effects_of_genes_on_ADHD_significant_association
Genes (41): TLR4, SEC61B, DLGAP2, FOXP1, SNORC, SZT2, DHCR7, MSRA, RPS26, TTC21A, PNPLA2, RMI1, ASTN2, GMPPB, VIM, ELOVL1, CCDC32, SNRK, BIN2, SLC9B1, PACRG, MED30, TRAF3, CCDC171, ICA1L, KIZ, ARHGEF7, KIAA1614, MAU2, LMO3, WDR12, XKR6, PEAK1, LSM6, RBM6, FAM222B, HYI, CALN1, YJEFN3, CARF, HTR3B

Column: BRB3-15-e70664.nxml-TABLE_2-Gene; BRB3-15-e70664-s002.xlsx-Supplementary_Table_11-Supplementary_Table_11_Drug_candidate_prediction_using_Connectivity_Map_analysis
Genes (6): VIM, DHCR7, SNRK, LSM6, ARHGEF7, TRAF3

Column: BRB3-15-e70664-s002.xlsx-Supplementary_Table_4-Supplementary_Table_4A_Results_of_heterogeneity_test_of_single-cell_eQTL_MR_analysis_ADHD
Genes (25): ASTN2, TRAF3, MED30, CCDC171, MSRA, SLC9B1, ICA1L, KIAA1614, YJEFN3, KIZ, PACRG, XKR6, SNORC, PNPLA2, LMO3, ARHGEF7, CCDC32, TLR4, HTR3B, DLGAP2, DHCR7, FAM222B, TTC21A, PEAK1, CARF

Column: BRB3-15-e70664-s002.xlsx-Supplementary_Table_5-Supplementary_Table_5A_Results_of_bulk_tissue_eQTL_MR_analysis_for_causal_effects_of_genes_on_ADHD_significant_association
Genes (24): AEBP1, RMDN3, RPS26, TCF12, SNORC, MED8, KIAA1614, ICA1L, SLC9B1, ELOVL1, CAPZA2, EIF3B, WDR6, NPIPA5, KIAA1671, SNRPC, SYT4, TSPAN11, RIT2, STRC, NT5C2, RNF123, MAU2, HTR3B

Column: BRB3-15-e70664-s002.xlsx-Supplementary_Table_6-Supplementary_Table_6A_Results_of_single-cell_eQTL_MR_analysis_for_causal_effects_of_genes_on_Childhood_ADHD; BRB3-15-e70664-s002.xlsx-Supplementary_Table_7-Supplementary_Table_7A_Results_of_single-cell_eQTL_MR_analysis_for_causal_effects_of_genes_on_late-diagnosed_ADHD; BRB3-15-e70664-s002.xlsx-Supplementary_Table_8-Supplementary_Table_8A_Results_of_single-cell_eQTL_MR_analysis_for_causal_effects_of_genes_on_persistent_ADHD
Genes (35): LSM6, DHCR7, SEC61B, MAU2, TTC21A, VIM, KIZ, FAM222B, CCDC32, XKR6, HTR3B, ELOVL1, BIN2, SNORC, SLC9B1, YJEFN3, HYI, TLR4, TRAF3, GMPPB, RBM6, DLGAP2, PEAK1, MSRA, RMI1, CARF, PACRG, FOXP1, ASTN2, ARHGEF7, KIAA1614, CALN1, ICA1L, MED30, CCDC171

Column: BRB3-15-e70664-s002.xlsx-Supplementary_Table_10-Supplementary_Table_10_Wilcoxon_Rank_Sum_test_for_gene_expression_in_different_brain_cell_types_FDR_0_05_Log2FC_1
Genes (15): TRAF3, GMPPB, SLC9B1, VIM, SNRK, ARHGEF7, RMI1, SEC61B, RPS26, DHCR7, PEAK1, LSM6, WDR12, LMO3, PNPLA2
